Gene lists read by software from the paper's tables and supplementary files (Rummagene). Names were converted to human gene symbols, whatever the organism studied; row order is not kept.

Genes (13): BBS9, C12orf57, C3, C4A, C5, C6, C7, C9, NUCLEOLIN, PLAC8, POLR3H, SUPT20H, TBL1XR1
Column: 41467_2025_66592_MOESM1_ESM.pdf-7-Unnamed_1

Paper: PMC12748851
